Paper: PMC4426843 (part 7 of 10)
Gene lists read by software from the paper's tables and supplementary files (Rummagene). Names were converted to human gene symbols, whatever the organism studied; row order is not kept.

Column: supp_btv023_supplementary_table_3.xls-Intersection_Targets-Zhang
Caption: Supplementary Data
Genes (681): HCK, GALNT10, ARNT, RYBP, CD274, RBM15B, ST3GAL6, IKZF2, CNTN2, LMAN2L, LONRF1, CFAP91, MEF2D, RBM38, SLC16A2, DPYSL5, LPIN1, KLF6, SLC12A6, CAMK2G, PLD1, ITGBL1, IL5RA, KCNH8, ADAMTS6, CACNB3, BBX, CHD2, ADCYAP1, NEXMIF, CAMSAP2, PRKCA, ZNF557, PCDH19, CASZ1, CCM2L, CLN5, TCF21, GANAB, PLA2G2F, RNF144A, ASH1L, MAFB, PPCS, SOX11, CYLD, SUPT6H, MYRF, DAGLA, LYZL4, IQGAP3, MGAT3, COL4A4, CELF6, SACS, PDGFA, RALY, ZNF532, CTDNEP1, HTR4, SAXO6, RAN, PRKCE, BHLHE41, GABRB3, PLPP3, ARID1A, MYO7A, RPS6KA3, SNX22, ESS2, GON4L, GPX3, RNF111, ABCD1, SEPTIN8, PAQR7, CRABP1, THSD4, SAMD11, ZNF576, ZBTB5, DLST, SLC9A8, DOCK4, ELAVL2, PTPRT, OAZ2, TEF, SCAMP5, API5, CD164, ERLIN2, APOLD1, SCN3B, NOTCH2, MOCS2, KSR1, CRTC1, MLEC, PPP1R3D, TNNI1, KIF16B, PRELID1, ADGRB1, USP7, NFASC, SERP1, PSME3, FLII, AP1G1, TBP, APEH, ARNT2, RACGAP1, NIPBL, RICTOR, CMTM4, ARHGAP44, GALNT1, TTC19, PARD6B, CRABP2, MYCL, PIGM, GTF3C4, PCGF5, ZCCHC14, ZFX, KDM2A, SMARCD1, TBC1D10A, SHANK2, AP3S2, COL4A5, TMEM135, RAB26, MYCN, ZFP91, RUNX2, ACTN4, GANC, INSIG2, ARID5B, THRA, GPR26, SLC35B2, PCYT1B, POPDC1, NFS1, HS6ST1, PRKAB2, SMARCA4, ARHGEF9, JADE2, ILF3, ZNF148, TUB, EDA, ABHD2, TENM1, EIF4EBP2, CUL5, ADAMTS9, GJC1, FMR1, PLEKHA2, LMBR1, SLITRK4, MTMR10, NDEL1, FOXO3, PI15, HOXA3, ATP2B2, ZBTB11, PPP1R14C, HPS4, ATOH7, NAALADL1, CLCN4, NEUROD4, ABL2, ZNRF2, ADCY1, ZC3H7B, RANBP10, BPNT2, SLCO3A1, NPR3, TACO1, GRIN3A, MAP3K1, MOCS1, PNN, CACUL1, RASL12, SLC25A32, FANCA, STK35, ZC3HC1, KIF21B, UNC5C, CYP26B1, MCU, ABCG4, HYOU1, DAPK1, AXL, ABHD17C, TXNL4B, RAI14, SRRM4, PTDSS1, ETF1, METAP2, HPCAL4, TBL1XR1, P2RY13, NF1, CADPS, DGKD, TPD52, AMER1, CELF4, IL18R1, CCND3, DESI2, MICOS10, TARDBP, ZIC3, PDE12, FIGN, PRLR, PIK3CD, GNG4, DUSP8, B4GALT2, ABLIM1, FUBP1, PGAP6, NFAT5, SIL1, USP6NL, PREPL, KCNB1, PELI2, NSMF, TMEM9B, APOA5, S1PR3, CHST15, NLRP1, MSTO1, SNX33, TGFBR1, RNF170, ZNF697, GGA3, NCAM1, DNMT3B, PHKA2, SORCS3, TCF4, DAND5, CHMP4C, TP53INP2, GGT7, PPP2R5E, SV2A, GNAQ, TEP1, KLHL42, PAFAH1B1, SERPINB5, ARL8B, SGCD, RPS6KB1, SLC39A13, SLC23A2, BCL9, AEN, FADS2, PDE7A, CRTC2, VPS13B, XKR8, NEK3, ZBTB21, SREBF2, ENTPD1, TBC1D2, OTULIN, F13A1, MED1, HMGB3, DELE1, BICDL1, DCX, NEBL, CDK6, IGF2BP1, VPS54, ONECUT2, LPIN2, RARG, PPP1R3B, ZHX3, PML, COLGALT2, VASH1, TRAPPC10, EYA4, MMP19, DCTD, ITGA9, SLCO2A1, ATP6V0A1, NGFR, PPM1B, SYK, PPP1R12B, ROCK1, ACVRL1, PRPF39, SLC2A4, CORO2B, ESRRG, SARAF, KAT2A, RHBDL3, TEAD3, LUC7L, USP43, GNB1, FLOT2, KTN1, ZNF324, GFI1B, SCD, OSR2, TPCN2, KLF13, BACE1, APP, ADAMTS14, PITX2, NCLN, SNCAIP, PAPPA, ELAVL1, EHF, SP1, JMJD6, STARD13, TRDMT1, LPAR1, PFAS, ZNF3, FMNL2, RASGRF2, VPS37C, SLC16A1, MKLN1, ADD2, LRRN2, SYNPO, FZD7, CDON, NRIP1, ARF3, FBXL2, MAP4K3, FAF2, PRKCG, PDE6H, ADH4, CEMIP2, ASF1B, GRIN2A, CCSER2, DMPK, ZC3HAV1, TXNRD1, GABRA2, SMYD5, RNF169, PTPRU, ZNF558, PAX8, PRICKLE2, VTCN1, PTAR1, HPCAL1, CAPN13, PDXK, ARFGAP2, FRAS1, NPAS4, MEX3C, PRDM2, PMEPA1, LECT2, PLXNA4, POU2F2, CLPTM1, E2F7, NLGN1, KCTD20, AFF2, ABCC5, PAX5, FOXL2, AP2A1, WBP2, BACH2, KLC2, CDC42BPA, LDLRAD4, NAPB, ZNF711, PTCH1, P3H2, BDH1, CDK16, SUSD6, SLC7A6, CPD, IGF2BP3, SELENOI, DLG4, FKTN, SLC7A8, ZNF783, CXXC5, PSEN2, LCLAT1, IL24, SLC17A4, GIGYF2, MGA, NTRK2, C1QL3, SLC10A2, BNC2, HLA-DOA, TSPAN17, TLK1, GDF6, LMOD1, TRIM68, MINDY2, APBB2, SLC19A3, EIF4G1, MCHR1, SEPTIN4, JPH2, MAN1C1, EXOC7, IL20RB, SEC24C, FANCE, BTBD9, GCSAM, PCDH11Y, OTUD3, TANC2, KLF3, SPRR2D, ALG1, TBC1D14, FOXO1, WIPF2, SRSF6, HNRNPH1, SOX6, EGR2, POR, LMX1A, HEMK1, RCAN1, GPAM, CTLA4, ALPI, RAB3B, NFIX, PLEKHM1, CDX1, VAMP1, NEURL1, NANP, DGKI, FYTTD1, TBC1D16, PTPRD, MEGF9, MLLT3, COL4A6, GLI3, SNX1, RGS3, SLC25A25, FBXO11, MLXIPL, BAZ2A, YOD1, LPCAT3, SLC6A4, SERTAD2, STAR, DPYSL3, PYGO2, RIMKLB, CD40, WASF2, HES2, CHODL, NCOR2, XPO4, PCMT1, MGAT5B, CLUH, GPR107, ZNF512B, DCHS1, EPHB1, KCNH7, KCND2, MIP, MAP3K9, NOS1AP, MRPS25, HEPACAM, SATB1, THRSP, HSF5, UHMK1, IDE, SPACA4, TMCC2, TSPYL5, SLC25A10, GAN, ADAM7, LRRK1, TJP1, RAP1A, MAP2, USP24, ITGA10, PAPOLG, NIPAL3, SLC38A5, USP15, RBBP4, ATP1B2, GFOD1, POU3F1, SPATA13, PPP2R5D, EXT2, MAPK11, EMILIN2, HMBOX1, TRIOBP, WDTC1, PRKX, THRB, CDC42SE2, SOX1, PRKCI, ZBTB39, CBLN4, ATMIN, LCOR, PANK3, PLA2G4F, CPEB1, IGF1R, FZD10, HERC3, NAV2, NHERF4, YWHAQ, PCBP4, FBXW2, LAMC1, RBFOX2, CAMKV, FGR, LARP4B, AEBP1, RIMBP2, TRPM8, HOXB9, PROM1, DMRT1, U2SURP, NXF1, PIK3C2B, SMARCC1, PKP4, MITF, SF1, C6orf62, NMNAT3, GJA4, EPB41L4B, ASIC1, CLCN3, LHX6, KMT2C, ING4, PCDH11X, PBX1, IRF8, ANGPTL2, PIGO, ATP6AP1, ZDHHC22, DCUN1D4, KCNC3, UBE2F, PRRT2, AMPD3, ZBTB40, AGTRAP, VDAC1, MED22, POLE4, SIRPA, PPIE, STK40, HKDC1, DOCK9, HNRNPH2, GRIK3, ESR1, BASP1, MIER3, RAB37, CCDC91, RAG1, SMG1, ARHGAP35, APTX, SLC9A5, PKD1, ADAM11, SHROOM3, USP2, POLDIP3, SRF, FAM89B, VANGL1, ZNF618, HFE, CYP4F22, ZNF501, ETS1, PPARGC1A, RAB11FIP3, GPD2, EVI5, SRGAP1, LTBP2, CACNA1E, PORCN, AGO4, STAC, PIP4K2C, MYO1D, UBE2K, SEPTIN3, SLC35E1, THAP11, ATXN1, GIT2, HRAS, ZNF146

Column: supp_btv023_supplementary_table_3.xls-CLIP_Targets-Arndt
Caption: Supplementary Data
Genes (312): DENND4C, FRS2, LRP6, SRGAP1, SMC6, PPP4R1, OGG1, RTL10, SMYD5, DNAJA2, MOCS2, FNDC3A, COA8, AJUBA, METTL3, SH3BP5, CCNT1, KCTD15, GDE1, CBFB, TOMM20, AKR1B1, MTDH, GTF2A1, RAB3IP, SEMA3A, CACUL1, TENT4B, XIAP, PGM3, NUP107, SLC1A4, PDCD2, ILF3, SIK2, ZNF395, ARID4B, TEAD1, DDX46, CORO1C, FDXR, GXYLT1, PABPN1, REV3L, REL, ELOA, U2SURP, ARHGAP5, RPL13, AKAP12, TMEM18, FOXP4, PCGF2, CYLD, VAPA, ZDHHC2, ANKRD33, PMAIP1, ARL6IP5, UGCG, APPBP2, SMAD5, LYRM4, BRCC3, NSL1, KPNA4, CDC27, RAP1GAP2, ZBTB45, ELOVL6, ALAD, RPS6KA1, CAMSAP2, ACTR2, SEC22C, SRSF12, SPOCK2, SENP2, PTGR2, GALT, COPG1, CSTB, FAM3C, ARL4C, RIMKLB, NAA60, PIK3CA, SRGAP2, DDX54, RABIF, KIF1B, RAB27A, NUP98, GALNT1, PAFAH1B2, GBA1, EFNA2, PPWD1, CBL, NDFIP2, RINT1, FARP2, PDXK, HIF1AN, TUBA1C, DERA, PIEZO2, CYB561D1, CREB1, FIBP, EXOSC10, MED29, POU2F1, TAOK1, FBXW2, VAPB, CUL3, BTG2, SPECC1, SMC1A, ALG2, CTNND1, PIK3IP1, TTLL3, DIAPH1, DERL2, MTA3, NEDD9, SLC38A2, PLA2G12A, AKAP13, TPM3, UBE2K, UNC119B, NUP160, HDAC7, SLC10A7, INPP4A, FAR1, LUZP1, HSPA5, ABHD2, PKDCC, DCUN1D3, EPN1, CLCN5, MKLN1, ZC3H7B, TXNL4B, TMEM106B, ZBTB4, WDR48, RYBP, NDUFB5, LOX, NADK2, AGAP1, CNOT12, YTHDF2, WDR33, INTU, RAB14, TK2, DNAJC10, PTPRO, SH2B3, ARHGAP21, PPFIA1, MAPK14, XPO1, UHMK1, MRRF, SEMA6A, PRKD2, BAZ2A, RPP30, SLC25A38, RERE, ADARB1, PHKB, SESN3, ATP11A, CBX2, SLC30A6, DENND1A, POLR1B, NBN, TNRC6B, BRCA1, GINS3, BDNF, PRP4K, RER1, SOX11, CNTROB, TMEM9B, STK24, TOMM40L, HDGF, CS, ZNF473, CHST3, MED31, DCUN1D5, AREL1, IPMK, BIRC5, GOPC, NFAT5, TTC7A, MSL1, ZFHX4, ERP29, KNSTRN, UBE2Z, ERMP1, MTREX, PPIP5K2, NUDT3, STK39, TET2, CLCN3, RUFY1, NUDT1, LRPPRC, WWP2, MNAT1, ERCC3, POLR3E, WDFY1, IVNS1ABP, NEGR1, CNOT4, BRWD1, MSH6, ARPC5, TICAM1, SLC25A25, LMNB2, KMT2C, ASCC3, TXLNG, IGF1R, ZNF607, CRNKL1, RNF213, ACBD3, HDX, LONRF2, FLI1, SSH2, POLB, MFGE8, NDUFC2, AP3M2, CNOT8, ITGB8, EPB41, TPD52, SLC35A5, EIF4G1, ZBTB21, SWAP70, DIS3L, FSCN1, MLX, GDA, TP73, PHF3, ZNF576, OTULIN, GCC2, ATP2A2, RAB18, TFRC, CDK14, CPEB2, NCOA3, ARID3B, FYCO1, MYO1D, NLRC5, HSF2, ZNF398, TRIO, SP4, TRAK2, CPEB4, USP38, DYRK1A, PKIA, VLDLR, LRP8, OGFOD3, ATXN1, ATP9B, PLAGL2, URM1, EBF1, PDE8A, TOP2A, NUDT21, ATP6V0B, BNC2, USP31, GPBP1, SLC38A12, RCOR1, MBNL3, GPR107, ZNF678, NME1

Column: supp_btv023_supplementary_table_3.xls-CLIP_Targets-Chen_1
Caption: Supplementary Data
Genes (2068): TMEM184A, PAPOLA, DSC2, ZNF514, VPS39, DCAF7, TNRC6A, PPP3CA, NAP1L1, IKZF5, PEX5L, CYB5R4, PRKDC, H2BC5, POLR1D, ATP9B, BBX, PIK3C2A, PRR5, TRIB1, F3, ATP13A3, ZBTB8A, CEBPG, HAUS8, NEO1, ZNF207, MKI67, EPB41L2, RBM7, GCNT2, SLC4A7, HOXA9, NUMB, PFKL, EME2, ANAPC7, LCORL, DAG1, NPHP3, DCUN1D4, MCL1, OTUD3, BAIAP2L1, CUL4B, NEURL1B, HOMEZ, PALM2AKAP2, POLE, IKZF2, ERG, POLA2, THOP1, RAD21, MED13L, JMJD6, TRA2B, ALDH5A1, KDSR, MBNL1, PLAGL2, RPS4X, KATNAL1, OAS3, TRIM71, SRGAP1, SDC4, ZNF226, ADAMTS1, LATS1, KDM4D, SGSH, DYNC1LI2, PCGF3, ATP2C1, RNF111, MYSM1, ERGIC1, FLOT1, AFF4, AK4, PTPN22, ZFAT, CD99L2, SMARCAD1, B3GAT2, ZFYVE26, MCC, SELENOT, PODXL2, MAMLD1, ZBTB3, SLC2A3, ATP6V1A, DCBLD2, CPSF6, CCDC47, LSM14A, PHACTR4, ACTR2, ZMYM2, EID1, GOLGB1, MSL2, ERCC8, KIF5B, EIF4EBP2, SLC35B4, TOLLIP, BID, ZNF619, ZIK1, SLC7A11, IREB2, POC1B-GALNT4, RB1CC1, BDP1, ZKSCAN1, BTBD3, ZNF850, CS, UBE2J1, LYSMD3, TPM3, FAM111A, GLS, USP42, PAK1, PNMA2, CNNM2, PRKAR2A, PGM2, TRIM37, RAP1A, CAMSAP1, ZNF148, TLE3, MFAP3, TKT, BTBD9, CCAR1, NPTX1, SESN3, ZC3H12C, HDAC2, PRLR, SHROOM2, HIGD1A, WNK2, GJA1, SHC1, NOVA1, TRIM32, PPP2R2B, CD84, PDE8A, SOCS4, SLC30A1, NT5C2, EFNB2, ERCC6, ERC1, SMARCE1, BACE2, DDIT4, NID1, KIF5C, TRIP11, ARHGAP5, CSNK1G1, UBE2G2, MTCP1, RNF217, ASCC3, SRSF7, LARP1, PPIL2, ATG9A, SON, BIRC3, RAB18, GPD1L, ADCY6, SEMA6D, IFT38, SFSWAP, MRPS18C, CARM1, SLC36A4, SH3BGRL2, PDXK, POGLUT3, PARP16, ZNF585A, RBPJ, RPL38, KLF13, DESI2, VCPIP1, GABBR1, GXYLT1, TAOK1, PIDD1, UFL1, MYO6, ERCC1, GRIPAP1, SDC1, HOOK3, ADK, GPR180, TYW3, FMNL2, GJC1, RBM26, BMPR1A, NFATC2IP, TMEM250, CPD, TCEA2, MRPL28, CLASP2, CAPZA1, ZNF627, GGA3, LMNA, MPP7, MYL9, MYLK, TAB2, HBS1L, PDS5A, NTAN1, KDM6A, CBX5, SLC44A1, CD2AP, IBTK, TAF8, PPM1F, SRD5A1, SLC67A2, PJA2, GRB10, DDX19B, DTNA, KIF13A, FAM53B, PHLDA1, ZNF562, TMT1A, PCGF2, NFIB, CCNT2, IDS, MIER3, LNPEP, ATXN1L, PEAK1, PRDM1, KLF12, TRIP12, DPPA4, MRRF, CREB5, SHOC2, ZNF41, BABAM1, TUBA1C, ZDHHC7, EMSY, GPRC5A, MTRF1L, CCDC88A, CREB1, TRMT1L, APH1A, ACTR3, ATXN7, ZMYM3, RYBP, OTUD7B, FAS, SRGAP3, ACAT1, MYO5A, FGF9, NUDT4, PALB2, SRSF1, KCNN3, TNC, ABHD17B, RUFY3, BPNT2, ZBTB34, YEATS4, ARFGEF2, PHF3, FKBP5, TMED7, CRP, ACSL4, EXOC3, KPNA3, SOAT1, SLAIN2, PLEKHF2, CASK, L3MBTL1, SHISA5, SACM1L, ZNF19, EXOC4, FGD6, SKIL, ZDHHC21, EDNRB, GNG12, ZNF592, CLN8, GGCX, KMT2E, PIK3C3, ZNF780B, NR2F2, ELP5, PITPNB, NSD2, ITGA1, NPR3, CD274, STARD4, SCRN1, SEPTIN9, TRIM26, TEAD1, PDZD2, TNS3, LASP1, YAP1, GNB5, RAP2C, BTBD7, HBEGF, TXNRD1, XPC, PSMD3, VANGL1, CYB5R1, NEGR1, AGO1, TFDP2, SYNGR2, AP3B1, FOXC1, MTCL2, GRSF1, TMEM97, NTN1, IPO4, ACVR2B, ACER2, RBM39, LIMD1, LIN7C, SCRN2, UBN1, ARHGEF7, CHST3, SLC7A1, KCTD10, ENPP1, NAV1, ABI2, SUGP2, MTMR14, INO80D, HADHA, ANKRD33, IST1, AMOT, SYPL1, RFWD3, PPP1R15B, TBL1X, ZNF117, SLC39A10, MON2, P4HTM, CAPN2, UQCC2, USP54, LIPH, SLC38A9, TGFB2, SUSD6, PSIP1, PSME4, PDCD10, TMEM41B, PBRM1, APAF1, DECR1, GPATCH2, SGMS2, NR1H2, IRF4, ARPP19, SLC7A5, ITM2B, CCSER2, EPHA5, CRIPT, FRK, TRIM14, NCAPD3, RANBP17, DPH3, INSIG2, ECHDC1, TUB, FEM1C, TRAM2, SLC25A24, GATAD1, SUGT1, ZNF500, PIK3C2B, CREBRF, TMEM64, DOCK9, BMPR2, ANKLE2, MND1, EDEM1, MAP3K2, SEC16A, SERTAD2, SLC22A5, CELF2, ANKRD42, KPNA5, LTBP4, THG1L, ZFYVE9, TIMM13, AHCTF1, ZNF652, RAB27A, EXOC6B, PCMT1, MCU, TMEM120B, ZNF134, AMMECR1, SLC30A7, CMPK1, MFSD12, MRPL13, PMPCB, TSC1, CHTF8, B4GALT6, FBLIM1, LMTK2, VTI1B, DAB2, EYA4, ATP2A2, OSMR, ZNF512B, ALG10B, ADAMTS5, ANTXR1, MAP2K1, GNAS, LIMCH1, YWHAZ, PABPC4, ENTPD1, PIP4K2B, PI15, ZFX, AP3M1, SLC35E1, ZBTB41, SLC39A9, EXOC8, CCNB1, CTU1, BCL2, SLC10A7, SAE1, SYNCRIP, ELAVL1, UNC119B, SLC6A8, ABL2, PCGF5, SOCS5, RAP1B, ZNF275, ELOVL7, SEMA3A, DCAF8, MSL1, MEF2C, PPP1R2, MSH6, RNF170, EBF1, PHAX, ABL1, NUDC, H2AZ2, CLINT1, CARHSP1, KRABD5, PRKD3, TECPR2, PTPRB, SRSF6, SP3, KAT6A, ZPR1, TBC1D4, ACADM, B3GALT5, RER1, RAB11FIP2, AP3S2, PTAR1, SF3B3, NUP54, ITGAV, SSR1, NAV2, ACADSB, IL1R1, CPM, HNRNPUL2, LUC7L3, NTNG1, SKA2, RAPGEF1, SNAI2, BDNF, CHPT1, CDK2, DUSP10, PCSK6, CNKSR3, ZFYVE16, ASB7, DLAT, MSMO1, PPP2R3C, RAB2B, VPS9D1, MED8, CERS6, RBPMS, SOD2, PATJ, GULP1, PTTG1IP, RAB35, AKAP11, MFN2, SLC7A6OS, NCAPD2, AFG2A, SPTBN2, TRIM29, DIMT1, KDM5A, ONECUT2, OGFOD3, LPGAT1, EIF3F, RAB21, GNAI3, CASP2, BCLAF1, DUT, SMURF2, SUV39H2, RANBP1, SLC39A8, MAPK8, MCRS1, TLK1, KCTD15, DDOST, SEC23IP, CNTF, RIF1, IDE, USP31, SLC29A2, FNDC3A, NPM1, SNIP1, ZCCHC14, NAPB, KRR1, TOR1B, TMPO, NR6A1, DENND4C, MARCKS, ERMP1, FOXK2, USP7, SERP1, NF2, MBNL3, DOCK5, VASH2, TIMP3, CA12, SH3BP2, ASAP1, TENT4B, CAPRIN2, LIX1L, APOLD1, ELOF1, M6PR, LONP2, VAMP3, ASPH, ALS2CL, ETV6, RAB23, FZD5, POLR3K, CASP3, SARAF, ETV1, FRAS1, RASGRP3, REEP3, RNH1, DERL2, GNL1, CTNND1, ASH1L, ACOX1, RC3H1, USP6NL, TUBA1B, GCNT3, GFOD1, FBXL19, DSTN, ARIH2, TNFRSF10B, PDHA1, CDC50A, ZNF24, LAMP2, RAD51C, CCND2, ZNF791, NEMP1, ARRDC4, DNAJA4, CERS2, ZDHHC3, FHL1, IKBKG, WDR62, ZBTB38, RBM24, ZNF669, DYNLL2, HMGXB4, TMBIM4, BBIP1, STK35, ZFAND5, DIXDC1, UBR1, ALG2, LOX, BACH2, USP24, PEX5, DGKE, AP2B1, RAB39A, PBX3, GIT2, DUSP19, PPP2R2D, EVI5, IL6ST, TCTN1, CASP9, FMNL3, CYBRD1, AGPAT1, CDK19, POLR2D, CALU, RPL18A, CRIM1, TMEM126A, SELPLG, CLCN6, ARHGEF2, ANKRD13C, NCBP1, GALNT1, WDR33, VAPA, DUSP3, YTHDC1, CCNE2, SH3D19, AVL9, IPO9, KLF9, DGKD, JAZF1, CNIH4, OAT, CADM1, SYNM, EARS2, ILDR2, TOP2A, PDCD6IP, YOD1, TAF1D, SAMD8, WNT7B, CAND1, PPIP5K2, ARF3, TBC1D8B, UTP25, TSC22D2, LRP6, MS4A1, ANKH, ZNF268, SPAG9, FLAD1, RAB11FIP1, SERPINB9, B4GALT5, POLK, CXADR, ORC5, SLC23A2, STK17B, CACUL1, IGF1R, TOR1AIP1, NDUFV3, CCDC6, UBE3C, WIPI2, RAB5B, C6orf89, AK2, PAFAH1B2, GFPT1, UBE2G1, MOB1B, DDX42, YES1, DDX3X, GCC2, ACACA, PGAM5, EIF4E3, CAPZA2, HMG20A, PLXDC2, REV1, ITPR1, BET1L, BACH1, EHMT1, CYFIP2, PPP2CA, TBL1XR1, TPD52L1, FIP1L1, ECPAS, RO60, CREB3L2, SOX6, TNFRSF19, TDP1, GALNT2, SEPTIN10, CYLD, PHF12, SUDS3, ERLIN2, BNC2, ALDH6A1, AKR1B1, RAD18, CEP97, PDE12, CD83, NUDT3, SNX13, ACVR2A, KDM3B, IFI44, TXNL1, SMARCD2, PTDSS1, TMEM117, ERBB4, PAQR8, OSBPL10, MED1, NEK6, ERI1, RNF146, MITF, ZNF280C, CD44, RPS11, NRP1, USP46, SDAD1, LYPLAL1, ORC1, TMEM106B, PLCL1, IP6K1, CPEB3, SLC30A10, LCOR, SRPK1, ZNF692, TRERF1, MAX, APC, RUNX1, NCOA2, RNF168, WDR82, RTL10, ZBTB1, MBP, IL36RN, PAN3, SLC5A3, OSBPL2, LMO4, GNB4, ZNF81, STAM2, MOB4, SH3BP4, ZBTB33, DZIP1, HS2ST1, HNRNPA3, ZBTB25, COL25A1, NRAS, NAPEPLD, FBXO7, PTK2, ALCAM, SFXN5, TAF5L, OTUD6B, MCFD2, MET, NONO, SRP19, WASHC4, EXOSC3, SAR1A, HADH, PARPBP, PIK3R3, SLMAP, SCAMP2, BIRC5, PEG10, NBN, DFFB, CDS2, TDRKH, SS18, SLC25A23, UBA6, RABEP1, TRPS1, MID1, PTPN3, CALM1, PTP4A1, YBX3, APBB2, MAP7, PHC3, PCYOX1, SLC6A6, ERBIN, NRG4, ETFBKMT, PRKAR1A, HPSE, CEP192, PTPRC, HERC6, REV3L, PTCH1, CDC42SE1, SLC7A6, PTGR3, TXLNA, CLDN1, MGME1, PBX1, PC, CREM, SHROOM3, ZNF639, PTGFRN, RAD51D, EZH1, UEVLD, XPO6, SMOC1, UBE2Q2, ARID5B, KCTD1, ACSS1, CDC42SE2, MAN1A2, DICER1, HNRNPA2B1, XPO4, DNAJC21, MFSD6, SENP2, PTGS2, ZNF367, KIF21B, GSPT1, HIPK2, L1CAM, ZNF770, NSD1, ZNF451, ABT1, DFFA, KIN, LUZP1, MTPN, ZNF736, SAXO6, DNAJC14, SMAD9, ASXL2, NOL9, CD33, MAP4, ZNF615, BRAF, ATP11A, ELOVL4, BCL2L11, XK, SLC11A2, DDX5, CBL, MYO1C, FOXP2, XPO7, NCDN, NKIRAS2, CREBL2, ATG4B, EIF3A, POU2F1, SAV1, ARMC1, MIER1, TMED5, ETFDH, AGK, GPR63, HLTF, AMER1, CAST, ADGRE2, NMT1, TFRC, CLK3, USP3, ZNF33A, GNG11, ADAR, XAF1, RBM14, GGA1, OPN3, OSTM1, CBFB, IER3IP1, USP45, PRCP, MXD4, DDX56, BRWD1, EIF5, KLHL42, PSMB2, ZBTB43, DCAF12, MAP2K4, RIMKLA, DIAPH1, NIBAN2, ZNF280B, PPM1K, VMA21, MMGT1, PRKAB2, ZBTB21, MEGF9, PRKACB, KBTBD6, RPUSD4, PHF20, UBQLN1, FGFR1OP2, CCNG2, NTHL1, PLCB1, KLC1, TRAPPC2, POFUT1, RNF135, EIF3B, PTBP3, TACC1, GTF2A2, PTCD3, RNF19A, PPARA, CDC27, UQCR11, NFATC3, TNRC6B, ATRX, RDH11, CRTAP, EZR, TSPYL4, KCTD2, CLASP1, MTUS1, STK24, METTL14, PRKAA2, E2F3, ZNF493, PDE4D, DNAJC3, CLCN5, VGLL3, NDUFAF6, EPG5, EIF2S1, ATF7, NKIRAS1, OAS1, HNRNPH1, SELENON, HIP1, ABCC10, KLHL9, ZBTB4, PANK2, MED22, NFAT5, H2AJ, MED17, WAC, MTRR, WDR19, PRPF38A, UBE2Z, GPCPD1, ARF1, USP48, STK38L, RBM23, ELF4, WDR12, RRP36, ANKRD40, UBE2D3, TRIM25, ANKRD11, RAC1, IGF2R, CORO1C, ZNF273, STX6, KPNA1, ST13, ZFYVE27, LPCAT3, SSH2, ARFGAP1, ADCY1, DERL1, HECTD4, ABHD2, RAE1, UBE2N, ZFP30, CAMSAP2, USP10, HS3ST3B1, ACOT7, FSTL1, SLC38A1, ENTPD6, RRAGD, PFKFB3, ITPR2, ADARB1, CDK14, TRIM11, CREBZF, ZFP91, CALD1, ATP6V1D, GTPBP1, RAB30, SGPL1, TBC1D9B, EPB41, KPNA6, FANCA, PAN2, SARM1, PGAP1, ADAM17, NAA50, SEC24D, LSM4, RAD50, RRM2, SP1, TMED10, THOC2, UHMK1, KIF1C, LRPPRC, HIPK1, ADH5, CABLES1, NXF1, MYO9A, TMEM237, SCAMP1, DLST, SRSF5, NECAP1, GRAMD4, SMNDC1, ARF4, ZBTB39, NDC1, IRF2BP2, GSTM3, BNIP2, TWSG1, CRK, RPL29, GOLM1, HMGA2, LAMTOR1, CECR2, OSBPL9, VAMP2, MCMBP, DESI1, ACOT13, SMCHD1, SMARCD1, NKTR, NR3C1, HTR7, AP1G1, TP53INP1, GDAP2, MSN, PAWR, NFE2L1, DST, SF3A1, ATG13, KLF11, IGF2BP1, SLC41A3, SEMA4D, BRWD3, ITGB8, WIPF2, ACER3, RORB, G3BP1, NCOA3, CUL3, BRCA1, STK40, SMAD5, SHPRH, ZNF701, CARD8, TMED7-TICAM2, MBNL2, APPL1, PSME3, SH3KBP1, SNX30, LHX1, PHLPP2, PDXP, NDUFB6, SLC49A4, FOXN2, MRPL42, AZI2, CAMKV, RPS6KC1, TLCD4, PAG1, DDX17, PTBP1, PADI2, SMC1A, SGPP1, LIN28B, MAFG, ARPC4-TTLL3, GALNT4, NIPA1, FANCC, RPL37A, MAP3K20, EDC3, NR1D2, ZNF468, PDCD6, H2AX, VPS26A, KDELR2, ASH2L, IVNS1ABP, CDK3, PPP3R1, KLHL15, PHF21A, USP38, NF1, PHF13, ATP8A1, HACD4, PDPK1, SNRK, KPNA2, DHX35, ARHGAP20, ETS2, GMPS, GMPR2, VAV2, ELAVL2, AFF1, CTNNA1, CSNK2A2, KLF5, ENY2, MIEF1, UCHL5, PIGW, ULK1, SAP30BP, GPATCH8, GLG1, RAB4A, PSMA2, SERBP1, RAB8B, RIT1, AGPAT3, PGK1, CCDC126, PRP4K, RAD51AP1, MIB2, EIF2A, MCM5, ELF2, ZEB2, RIMKLB, ARL1, PRRG4, RCBTB1, IFIT3, DR1, EDNRA, MTMR3, SLC2A13, CCNT1, AP4E1, ITCH, ZNHIT6, PEX11B, PER2, SMAD7, BCL2L2, ZNF282, SPATA13, STX16, RAP2B, WDR6, TRIM33, CCP110, E2F1, AP1B1, DNM1L, CPSF7, SMAD2, FYRD1, ITGA6, TEP1, TRIM59, PPP1R9A, ARHGEF12, GTF3C4, TRIAP1, FRS2, MFGE8, TULP4, SPTLC2, UPF1, SRGAP2, FAM135A, HNRNPLL, KPTN, RPL17-C18orf32, BRD2, RPA1, JAK1, DDAH1, ELMOD2, BRD8, HSDL2, EXOSC6, RBFOX2, ARPC3, ADO, SPRED1, MAPRE2, COPS2, PAQR3, TRIM24, RFFL, FOXP4, PRXL2B, ARCN1, TSC22D3, EPB41L1, ALMS1, MXD1, RBM28, BAHD1, GCFC2, ZFP36L2, SRSF11, MAVS, RELB, CDK6, HHAT, CUL2, FOXP1, EIF2AK1, PICALM, PYGO1, KLF3, MLEC, MAP3K7, MTAP, TTL, SH3TC2, RASAL2, PSEN1, NCOA7, MINK1, SFT2D2, TPP1, SSBP2, UNG, RPS6KA3, FOXJ3, SYNE2, CYCS, SPOPL, PTK7, ZNF596, XPNPEP3, RPL31, SREK1IP1, GLIPR1, STX17, MINDY2, UQCRB, ZBTB18, LMNB2, TTC8, HBP1, ZDHHC18, SNX18, CYB561D1, MKX, KRABD3, OGA, MDM4, CNOT10, DEGS1, SLC35D1, PSD3, SLC45A4, POLR3H, HSP90AA1, KIF1B, BICC1, DPYSL3, STT3A, PPP4C, PHRF1, MCTP2, SPIDR, MRPS25, GLO1, DNAJC5, DDHD2, SGCB, BBS1, FBXW2, RCOR1, CIRBP, RNMT, TET3, MKLN1, RAB8A, TBC1D22B, IFT140, TMEM123, CCND1, DCP2, PFKM, NEDD4L, TMED8, FOSL2, DYRK1A, AEBP2, ATPAF1, CCNY, PSMF1, CHM, MSRB3, CCDC88C, SELENOI, PPP1R12B, UIMC1, DGCR2, USP49, NIN, SLC9A6, POLR2A, ZNF469, C6orf120, ATP7A, SBF1, TGFBR3, MLXIP, EIF2AK2, MYORG, ROCK1, JADE1, PIK3CA, RPP30, CAMLG, HIF1AN, PYCR1, PTPRG, CNOT6L, HAUS3, EIF3H, RHOBTB3, RASL11B, C1GALT1, CTBS, EIF4G1, PREPL, TRIM23, THSD4, ISYNA1, HDAC5, TMBIM6, PCNP, ZNF397, NRXN3, NOTCH2, LNPK, ANXA7, U2SURP, SNU13, WSB1, SPIN1, TNFAIP8, TBC1D20, TBX18, RPS9, ETS1, BCAT1, TMEM33, LIFR, ATP11C, DSTYK, TOMM20, PIMREG, KIRREL1, ABLIM1, CHST15, SLC26A6, TSC2, MACC1, CTPS2, SAR1B, ILRUN, BLMH, STX7, WWP2, SRF, KLF7, DDR1, KMT2A, POC1A, TIA1, UTP4, ZNF398, PIK3R1, MTHFD2, MACROD2, EXOC5, C1QTNF6, PLA2G12A, FBXW11, RPS3, KRAS, ANKRD49, ADAM22, TRAPPC10, DPYD, AMOTL1, NFATC1, ADAM12, HMGB3, MGAT4A, HNRNPAB, PTPN14, PPWD1, CMTR2, CHML, YIPF6, HIF1A, DIPK2A, PKP4, AKAP13, CDC42EP3, FGFR3, ATAD1, ZNRF3, ELOC, HERC2, PTMA, PERP, GNAQ, ATXN1, SDC2, ZNF107, ING3, SERTAD1, AK3, LEPROT, TULP3, HSBP1, SNF8, RABGAP1L, FBXO22, FBXO21, IL17RD, GALC, HNRNPR, SKI, ZNF84, ARID1B, SEC62, TSNAX, SART3, ZC3H15, AGL, DCUN1D1, ITGA2, IL16, METTL4, ZNF385A, HOMER2, RBM17, DPAGT1, PURB, ETFA, RPL35A, PRPS1, IFI44L, RAP2A, REST, SKAP2, BAG4, TXNDC16, NAA40, COQ7, MACF1, DNAJA2, EYA1, STEAP3, EIF2S3, ATG16L1, GIT1, GAB1, SLC43A3, ITGB1BP1, TBC1D15, DRG2, HEXIM1, UBE2D2, AHI1, PDLIM5, BCL7B, SMPD4, RLIM, KIF11, USP30, CDC42BPA, MGAT1, FNIP1, DYRK2, SLC7A2, SLC22A23, BZW2, CRY2, DSG2, FGD4, NFS1, ANXA2, MIDEAS, ZNF106, NIPAL3, SSH1, NLN, PPP2R1A, PPARG, ZNF286A, MMS22L, PMEPA1, SENP1, FBXW7, NABP2, GBP3, SEPTIN8, SF1, SLC35F5, BCL2L1, KCTD12, EGFR, TTYH3, ZNF512, THOC5, C9orf72, PYGO2, TTLL12, SPECC1, SLC30A6, ZBTB6, RCC2, TMX2, ABR, CDC34, BCL2L13, DCTN2, SCYL3, BAG2, CLIC4, BICD1, TNKS, TWF1, SCFD1, KHNYN, UTP14C, IPO7, GNPNAT1, MAP4K5, SMARCA5, ZNF100, PIP4K2C, GDA, PNPT1, MAN1A1, PSMD12, ZKSCAN8, RAB3IP, PNKD, RPL37, SH3PXD2A, RPL22L1, FBXO31, XIAP, SRP68, ZBTB10, MRPS35, DOCK2, THRA, UBE2V2, LDLRAD3, ATP6V1C1, RIC8B, PAK2, IGSF10, CSNK1A1, SRSF3, RNF114, UNKL, NUP155, ZEB1, FLNA, NCKAP1, PKIB, EIF4E2, MAPK1, FNBP1, LMBR1, GGPS1, CBX6, SCCPDH, CLTC, RC3H2, GCH1, SDF4, KLF6, RNF38, PPP6R3, ZMAT3, SVIL, GANAB, PPM1A, YWHAH, ELP3, PLAG1, AKTIP, EIF1AX, MECOM, BTRC, TBC1D16, PDE7A, RAB6A, CIAPIN1, CNST, SLC26A2, KPNB1, ARHGAP35, MLXIPL, OSBPL8, ROCK2, NLRX1, CXXC4, SNX16, UBIAD1, STK4, PEX10, SETD2, ESRRA, LGR4, CELF1, LARP4, NQO1, FOXO3, NABP1, STAU2, ETNK1, AKAP10, NDEL1, RICTOR, HPS5, HACL1, TARS1, RNGTT, TXNDC5, ELK4, MTA3, LDLRAD4, PRIMA1, GOT2, ZNF326, ENSA, KLHL8, AHRR, WNT5A, UTP11, FKTN, OXSR1, KMT2C, CCT3, SMAD4, TTLL4, ERGIC2, ZNF436, DRAM1, PLRG1, NOD1, MBD5, FOXK1, SYNRG, PXDN, SH3TC1, ELL2, AP1M2, CNP, CCPG1, NFIC, ZC3H8, SNX7, PIAS2, IL1RAP, CALM3, TRAF7, UST, YWHAQ, PANK3, GIN1, CAMKK2, TM4SF1, PHTF2, RPL22, DLG3, YY1, SLC25A40, TET2, EIF4A1, SUZ12, ELMO1, UBE2H, FYN, ATL2, SMARCC1, SNX1, AGO2, SEL1L, RTF1, STRN, PRDM15, ZBTB44, NEDD4, SEC22C, IL6, TGFBR1, BCL11A, CDON, GMFB, ARIH1, PPP2R5C, NDRG1, H3-3A, NSL1, DIDO1, ZNF544, SRCAP, RAB5C, HIC2, FBN1, ZSCAN25, FNBP1L, VEZT, CHD9, EPHA4, ZNF445, RECQL, SOX11, UBE2W, CCSAP, MACROH2A1, PKD2, CD47, PRTG, DELE1, SEC23B, XPO1, HSPA2, CHI3L2, VPS13A, GALK2, MYNN, ZNF711, XPO5, ZNF211, PDE5A, GAN, FLOT2, NT5C3A, PUM2, UGGT1, ASPNAT, MEF2D, HSPA5, PDP1, ZSCAN30, UBR5, UBE2K, RPL10, TIMP2, RANBP10, CLCC1, USP36, MSI2, ORC4, VAPB, PRRT2, TMEM107, PPP1CB, EIF3M, ZNF655, SNX27, EXOG, RPL28, TRIM2, PHF6, MEIS2, UBE2R2, QKI, POGK, CNR1, KMT5A, CORO2A, MAP3K9, KANSL3, EPS15, DNAJC10, RHOT1, PDK1, RTKN2, FNDC3B, ZNF662, CTNNBIP1, CPEB4, FRMD6, FTH1, PPP1R3B, STX3, PLCXD3, SSR2, SCARA3, ARRB2, PRKAA1, ST6GALNAC6, SLC25A37, NAA15, MIB1, SLC16A7, EEA1, USP22, NOLC1, STRBP, H6PD, RASSF3, STT3B, OCRL, OPTN, ACO1, LRIG3, DENND6A, ST3GAL1, NUDT12, PAK4, TCF12, PSMC3, ZNF507, MED28, LPIN2, SGSM1, ZNF83, NSD3, SLCO3A1, CERT1, PPP6C, HRK, PHKB, HMBOX1, RALGAPB, HP1BP3, ZNF589, RFT1, CEMIP2, JMJD1C, FZD4, MBD2, RNF2, SPSB2, TIMM44, FAF2, SCOC, GPD2, PODXL, NME4, MFSD1, AAMDC, BMAL2, TICAM2, EIF5A2, CDK5RAP2, ARL5B, NADK2, MTPAP, NLE1, NUP43, DCTN4, PIGM, TLR4, DHCR24, FKBP11, SLC22A3, TUBE1, TNPO1, RCOR3, NDUFC2, CPA4, SRD5A3, CNOT8, ELP2, COPG1, RAN, ETV3, EEF1E1, PLOD2, MDM2
